Paper: PMC8898369
Source: Rummagene, which extracts columns of genes from supplementary tables. Genes are given as human symbols even where the study used another organism, and not in the table's order.

Column: ijbsv18p1677s2.xlsx-RNAseq_results-Unnamed_1
Caption: Supplementary table 3  Click here for additional data file
Genes (262): LNX1 SOWAHA COL24A1 NPAS3 CRACR2B ICAM1 SLC6A15 FAM47E-STBD1 B3GAT1 MEI1 TNC RGMA MDP1 UGT2B4 POC1B-GALNT4 C8orf34 MMP1 NDUFC2-KCTD14 FOXD4L1 OLFM2 PABIR3 CX3CL1 TYRP1 TRIM6-TRIM34 LRAT UNC79 ABHD1 ABCA10 KMO ATP5MF-PTCD1 ZNF367 IL27RA NPW MISP CNGA4 PDZRN4 ST6GALNAC5 EFHD1 NT5C1B NRSN1 ASRGL1 SRGAP3 RGCC LBHD1 NRG1 TMEM37 KIAA0408 LAMA1 PLGLB2 HAAO CDKL2 FGF18 C8orf44-SGK3 STMN3 INHBE MTPN MT1A AADAC ZNF704 CCDC102B DLGAP3 SAXO2 SCHIP1 PDGFRL RRAGD BATF3 CDRT4 OGN HSD11B1 SYP P2RX6 EGR2 AEBP1 CXCL1 KLRF1 SOCS1 TFPI2 LGALS2 MMP3 PAQR4 CCDC3 TNNT2 SFRP4 ATP2C2 DNAJC25-GNG10 CA13 THNSL1 PROB1 CCDC74B ZNF391 NR4A3 C1orf56 ST20-MTHFS TNFSF12-TNFSF13 TMEM74 STUM CLEC4A TGFBI DLL1 ATP1B1 RAB6D CLXN MLPH IL34 CXCL8 TK1 SMIM1 SPDYE2 KCNN2 DAPP1 CISH NUTM2F EGR3 GRID1 TXNIP FOS CCL7 SNX16 C4B EIF4EBP3 RSPO2 ZFP36 CXCL14 CHD7 KCNQ4 EFHC2 RYR1 CD274 SLA LILRB2 IL32 LLGL2 TM4SF1 PEDS1-UBE2V1 STON1-GTF2A1L SGK3 SLC5A2 IL13RA2 NPB SMCO3 PLA2G4B GPX3 NCMAP AFAP1L2 SVOP OR2A42 SLC38A11 LAMC2 MS4A10 CXCL6 UGT1A7 IER2 GOLGA6C GCOM1 H2BC15 TFAP2E RPGR GLYATL1 BEX2 SMOC2 MATN1 TGIF2-RAB5IF GTF2A1L DES SPTBN2 CSRNP1 PCLO HPDL COMP ABHD14A-ACY1 LY6G6C OPRL1 SCG3 HLA-DMB PTGES3L-AARSD1 CHRDL2 CCL13 ZNF835 LIN28B TMEM132B CSNK2A3 EML5 PKHD1 RUBCNL IL11 ADSS1 LRP2BP VCAN NRCAM FGFR3 FAM156A TSPAN11 PLGLB1 MMP12 NUTM2B SPHK1 STC1 JUNB C2orf81 RIMBP3 TUBA3E FSBP ABCA9 SNTN NME1-NME2 SERPINE2 STK33 PCDHA6 HBG1 MEDAG EPB41L4B PRG2 GINS3 CCDC34 SPC24 ADRA1B LOC102723475 CHRDL1 SST EBF2 TNFSF4 ALDH5A1 HSFX2 NAGS FMC1-LUC7L2 CXCL5 EIF3CL H4C12 PRX RBM44 CST4 F3 TNFSF13B NPIPA3 ADAMTSL3 PRH1-TAS2R14 NEDD8-MDP1 ANOS1 ADAM11 TRPM8 SYNDIG1 NR4A1 RUMY1 KCNE1 PLAC1 CORO7-PAM16 NXNL1 URGCP-MRPS24 LIPG PRSS3 TMEM38A DSC3 GRK4 CST1 CXCL3 LIF FBLN7 KCNB1 TNFAIP6 HSFX1 STX1B IFIT2
